Paper: PMC11003304
Source: Rummagene, which extracts columns of genes from supplementary tables. Genes are given as human symbols even where the study used another organism, and not in the table's order.

Column: Table_1.docx-0-Gene
Genes (5): ERAP1 ERAP2 TAP1 TAP2 TAPBPL

Column: Table_3.docx-0-Unnamed_0; Table_4.docx-0-Unnamed_0
Genes (14): CHGA G6PC2 GAD2 GC GFAP GLIPR1 IAPP ISL1 KCNK16 KIF1A PCSK2 PTPRN SCG5 UCN3
